Paper: PMC8474935
Gene lists read by software from the paper's tables and supplementary files (Rummagene). Names were converted to human gene symbols, whatever the organism studied; row order is not kept.

Column: 40170_2021_Article_269.nxml--R2
Caption: Next, we analyzed the association of these **2**  SNP associations of discriminant metabolites with p < 8.79 × 10−97.23%8.10%BTN2A2BTN3A1DCLK2ABT1FAM155A8.46%8.28%
Genes (5): BTN3A1, BTN2A2, DCLK2, ABT1, NALF1
